Paper: PMC9822106 (part 110 of 178)
Source: Rummagene, which extracts columns of genes from supplementary tables. Genes are given as human symbols even where the study used another organism, and not in the table's order.

Column: pcbi.1010761.s009.xlsx-Epi_GEMs-V4074
Genes (43): NAALADL1, ZNF865, ZNF773, RREB1, DENND4B, ITGB4, NTS, SCAI, RINL, KIF1B, MAML1, OAS3, CCNYL1, PTMA, MLYCD, ASPM, DNAJC27, LRRC7, FICD, CPE, GMEB1, AHI1, CTSC, CHML, MBTD1, MIGA2, ACOX1, TMEM107, AGR2, PURB, TRIM35, AK9, TTL, CFP, TEP1, ENPP2, BBS9, TMEM164, AGTPBP1, ANKRD28, TNNT1, PPM1F, DBT

Column: pcbi.1010761.s009.xlsx-Epi_GEMs-V4075
Genes (42): SLC25A40, NFYA, PXDN, TIE1, FOXK1, BICD1, NLRP1, PECR, ETV3, NUDT16, CCR10, MAP3K14, CCDC142, GALK2, SACM1L, SIN3A, HMBOX1, RHOQ, GJB2, OSM, ZNF829, STAT5A, TOPORS, MED1, SYNC, DYSF, ALG12, AOPEP, COXFA4L3, CENPB, FBXO11, CITED2, LRRC15, SLC23A2, ATOSB, IL1RN, SLC35A3, ETFDH, DIS3, RMDN2, CYP27A1, DTX3

Column: pcbi.1010761.s009.xlsx-Epi_GEMs-V4076
Genes (44): SNCA, MAP3K10, DTX3, NEXN, PEX6, C2orf76, OAS3, NEDD1, VCPIP1, ADGRL2, SUGCT, ZNF624, MPPE1, FGD3, CENPV, RNF138, ABCD4, BRSK1, CLOCK, KBTBD8, TUBGCP5, CAPN7, MTERF2, CP, SLC4A7, CREB5, CARF, FADS3, KCTD13, ZBTB11, FYCO1, UBE4B, HARBI1, AP1S3, APLN, IL6R, ZNF267, C5orf22, CD248, SYT15, CTSO, ZNF287, GJB6, INO80B

Column: pcbi.1010761.s009.xlsx-Epi_GEMs-V4077
Genes (44): ARFGEF1, ZCCHC7, ZNF654, EDEM3, CSNK1G3, TMEM120A, LIPT1, NLRC5, HYPK, MXI1, SRBD1, SH2D2A, HS3ST1, PDZK1IP1, KCTD21, CLDN11, RETREG3, COX18, ZNF335, RFX3, THBD, ACTA1, ME2, ZBTB10, EID3, ABCA1, ZNF281, SOX18, PRKACB, IGFL2, ZNF507, UACA, RARRES2, GPD2, TFCP2, NACA2, VPREB3, ATP2B4, PDP2, OVOL1, TUBD1, SNX14, CXCL12, TSPAN4

Column: pcbi.1010761.s009.xlsx-Epi_GEMs-V4078
Genes (41): KIF3A, KRT23, MRGPRF, COL14A1, KDM2B, FKRP, MNMIP1, GALT, FAM228B, ADTRP, PLPP1, TMEM120B, ZNF264, TLE3, HMG20A, HBEGF, SFXN3, PDZD8, GPAT4, KIR2DL3, PPM1L, SLC5A3, GRAP2, APCDD1, SLC31A2, EXTL3, SCLT1, UNC13D, RANBP10, ANKFY1, DIP2A, PGM2L1, ZNF84, SERPINE1, SLK, SKIC3, CSKMT, ZNF500, SFT2D2, SDC2, COL12A1

Column: pcbi.1010761.s009.xlsx-Epi_GEMs-V4079
Genes (44): HEATR1, EMSY, ZNF480, FAM219B, RASSF4, ADAMTS1, ZNF143, CAMK2G, ZNF790, AHCYL2, NECAP1, COXFA4L3, TET3, ZNF25, VWF, R3HCC1L, SGSM1, TOM1, NRP1, TP53INP1, ABCC10, PARP4, MMP13, ATG16L2, LIPE, AKAP7, SPRR1B, EED, SLC35E3, TRAPPC14, INSL3, C6orf47, KLHL28, MYH11, TF, PTGS2, DTX3L, APBB3, ESAM, INPP5K, SNX30, RELL2, RASSF6, SOS1

Column: pcbi.1010761.s009.xlsx-Epi_GEMs-V4080
Genes (43): TNIP3, SLC2A1, DNAJC27, BAG5, IGFLR1, POLR1F, FLT4, BNC2, IFIT3, BICDL1, BRICD5, ZC3H10, SLC27A3, ASNSD1, LINS1, GTF2IRD2B, ZNF600, ZNF669, SLC25A40, ZNF783, SULT1A3, HDDC3, RNF113A, CSGALNACT1, CXCL2, GNAQ, PIK3AP1, PLCG1, VHL, H3-5, ZNF524, PLK1, TNFRSF10D, NBAS, KIAA1328, GDF11, MS4A2, ARRDC2, BCAT1, USP33, ZNF274, FBLN2, LRRC17

Column: pcbi.1010761.s009.xlsx-Epi_GEMs-V4081
Genes (41): OSBPL10, ZNF180, MZF1, PCSK5, SLC7A11, MTO1, IGHMBP2, ARHGEF7, LSR, SH3BGRL2, GRB10, SEMA4F, ZXDC, ZNF641, DDX60L, OMA1, SNCG, ZBTB11, KDM1B, SETDB2, SLFN12L, C11orf71, RRAD, KLK5, ZNF587B, PRRC2A, ZMIZ1, CBLB, CGAS, AP3S2, RDH10, ZNF529, BBS2, ALDH1A3, FOXK1, ZNF230, KRT19, OLFML2A, PPFIBP1, CR1, BLNK

Column: pcbi.1010761.s009.xlsx-Epi_GEMs-V4082
Genes (46): SRGAP2C, NFE2, VNN2, SELE, SEC16A, UBA1, TUBB4B, FGFR1, ATP13A2, ZNF385D, MAP3K1, ZC3H12A, CAPS, NUP43, FBXL5, NAIF1, NEIL1, ZNF136, VPS8, PROSER1, RBMXL1, KBTBD7, MON2, GPR137B, NCR1, CLASP2, MED16, CRY1, SELENOM, RIT1, ZNF510, AP2B1, NAAA, LIMK1, MYO5A, ANKRD52, UBA7, ZNF41, CPEB2, IGF2, MGST1, TCP11L2, ALG6, UQCC5, CUL9, DTNBP1

Column: pcbi.1010761.s009.xlsx-Epi_GEMs-V4083
Genes (43): LOXL1, BKGD, TIE1, METTL15, C1QA, MTMR11, ZC3H4, ARIH1, KRT16, DRAM1, HYCC1, FLT4, PLCL2, CAPG, TGFBR1, P2RX1, SGTB, DDX19A, SYT15, DAPK1, ZMYM6, PPTC7, TMEM200A, QRSL1, WDR5B, DENND4C, CA9, ZNF16, CD247, TTC32, REL, CNN3, UBR5, SERPINB9, MAN2C1, TIMP3, SBNO1, POLM, BCAS4, MBD3, ZNF182, LPIN2, LYAR

Column: pcbi.1010761.s009.xlsx-Epi_GEMs-V4084
Genes (49): SOS2, SEL1L3, MCM5, SMCHD1, RGPD5, USP19, CNEP1R1, IGFBP3, LMTK3, APC, STRN4, XIAP, EMCN, H4C3, MFAP4, CDHR3, SYT5, MAP3K10, SKIC2, OPN3, RNF138, GBP5, FCF1, RSKR, KIAA1958, ZSCAN9, WDR27, GHRL, FBRS, IL1RAP, ATAD2, BMF, RNF103, TMEM267, SAA1, CAMTA2, RHPN1, TOP3A, IL21R, ZNF410, IL6R, POU2F2, SMYD4, IL1RN, SH3BP2, RASA4, DAPL1, CXCL11, IKZF5

Column: pcbi.1010761.s009.xlsx-Epi_GEMs-V4085
Genes (44): PI4KB, SMAD7, KLHL28, GDPD5, EML3, CA5B, FN1, TSC22D2, MTRFR, GCNT2, RAPGEF3, DENND4A, ZBTB11, BAHD1, SOAT1, SCAI, PLEKHG3, DENND11, PIGM, ZNF831, HSP90AA1, LCOR, PSTPIP2, SERPINB7, GCSAM, EID3, HINFP, CLEC4G, STXBP4, AP1G1, GLUL, STAU2, DHX30, AUTS2, VAMP1, ARID3B, GSE1, STMN1, FMO5, ANKFY1, PIK3CB, BCAS1, HCFC2, GRAP

Column: pcbi.1010761.s009.xlsx-Epi_GEMs-V4086
Genes (47): ZNF432, CRYAB, MAP3K3, UIMC1, RGS5, ZNF644, ECD, XYLT2, GDPD1, NIPBL, TAB3, SOX9, ARK2C, CDHR3, SH3TC1, PPFIA1, DIPK2B, GRB10, SIGLEC10, DLG4, HARBI1, JAZF1, USP38, CEP295, TCTA, CPAMD8, ZBED4, SLAMF9, ELF3, ZNF516, PRCD, RNFT1, IL2, FBXO28, TGFBR3, PIF1, ABCA1, HNRNPUL2, USP28, APOM, GPR155, AGO4, CD69, NAALADL1, ATP6V1A, MBTD1, ZNF518A

Column: pcbi.1010761.s009.xlsx-Epi_GEMs-V4087
Genes (45): SYT15, GNL3L, GPD2, ACTC1, CDKN3, ADAM12, HS3ST1, UBXN11, SERPINB2, IER5, PIGR, NPIPB5, RABGEF1, BLNK, NUP214, CLDN14, ZNF775, MCF2L2, ETV3, TCP11L2, TTL, SPTSSB, PNPT1, PCED1B, TLR6, PHF8, BCLAF3, CD177, SNAPC1, MAST3, PDK3, PCDH1, RNASEL, TRMT1, CDYL2, MS4A2, ITGAM, PF4, CLASP2, GARIN2, CCDC141, ZNF784, SFN, MCAM, MAP1LC3B2

Column: pcbi.1010761.s009.xlsx-Epi_GEMs-V4088
Genes (46): TNF, RAPGEF1, MSLN, CNN3, CWC22, FGFBP1, IGFBP3, PDPR, DYRK2, JMY, CYB5D1, MT1G, EXOSC6, ZNF445, SMAD9, PDGFRB, DGKA, PLEKHG2, PBXIP1, APOBEC3F, CYB561D2, ZFP90, BRCC3, CDKN2AIP, CD244, ZNF544, TTC12, PRKCE, RALGAPB, RUFY1, CAMK1, CPEB4, TPM2, IL2RB, DDX60L, PKIG, IFT38, LCAT, MMD, UBOX5, DUSP18, ZNF506, ZNF25, GZF1, DGKD, MAGEE1

Column: pcbi.1010761.s009.xlsx-Epi_GEMs-V4089
Genes (42): ATP6V1B2, CD36, EIF4E3, TNFSF12, HGF, ZNF792, ZNG1B, NIN, TMOD2, FAM53B, SKI, SRGAP2B, TMEM86B, ZGLP1, ZNF644, THY1, AP1S2, BEND7, NRIP1, ZSCAN16, FZD10, ZNF264, DEGS2, RTN1, ZNF830, PHF8, ATG7, NUP98, TCIM, MDFIC, MAL, KLHL12, ZNF394, JOSD1, ATP9B, DKK3, ZFX, OTULINL, WDR6, ZNF141, MZF1, TSLIG3B

Column: pcbi.1010761.s009.xlsx-Epi_GEMs-V4090
Genes (44): TNRC6A, CDH5, NXPH4, QRICH1, ARID1A, GGT1, CBX4, MRNIP, TM4SF18, SAA2, GALNT6, MDK, OMA1, CHIC1, TAPBPL, DEPP1, AGPAT3, NMUR1, TTC33, ORMDL3, TAOK1, LRRC8D, MYLK, MTUS1, NOD2, EXOC4, GOLM2, KIF1B, QSOX1, MSC, KIAA0825, CNTNAP3B, GPRC5A, GMFB, MED26, DENND1B, CCNY, ADGRE2, TMX3, KLF10, EID3, RBM26, PIAS3, PTPRN2

Column: pcbi.1010761.s009.xlsx-Epi_GEMs-V4091
Genes (45): BEX2, SP140L, FGFR1, NLRP2, LRRC69, TNFRSF10A, UBE2G2, MANBA, HYCC2, TLNRD1, ZNF559, CSKMT, POFUT2, SCAMP4, TTC22, TRMO, CD96, RNF170, CPVL, UBAP1L, KRT8, FAM174B, SLC26A11, SMOC2, CA5B, PPP2R5A, PSTPIP2, SPP1, IGFBP6, CALML5, PAEP, KRTDAP, ASNS, KDM6A, PRMT9, JUNB, HUWE1, ITIH5, SPATA20, MBTD1, KLRC1, MITF, SRGAP2C, NBPF19, C2orf76

Column: pcbi.1010761.s009.xlsx-Epi_GEMs-V4092
Genes (45): PTPRN2, C11orf71, DBT, FCF1, AMIGO2, XRRA1, CD180, TAF1C, HELB, SPINK5, FCHSD1, ZNF385A, TLR8, ZBTB21, CAPN10, SORBS2, TRIM59, ZNF638, MTMR10, UBR2, VPS26B, CTDSPL2, TEPSIN, ATMIN, TRAF1, MAN1C1, NELL2, SEC23IP, TAF3, SLC7A6OS, FBXO3, SKI, GRN, RNPC3, RORA, UACA, CEACAM6, JSRP1, MCOLN1, PPIF, SERPINF1, SNAPC4, TGFBI, CPNE2, KCNK12

Column: pcbi.1010761.s009.xlsx-Epi_GEMs-V4093
Genes (43): GSDMB, SLC7A7, RBSN, ARMC7, DDX60, APOC1, MAP2K7, PSPC1, LIN7A, ZC2HC1C, LIPA, RSAD2, TSGA10, C1orf56, SMNDC1, SLC26A11, CCNB1, SEMA6B, CEP295, XPO1, VPS53, SMOC2, DLG1, PFKFB3, ZNF865, ZNF80, CFD, EXOC2, ELMO2, TRMT13, RAD17, ZNF230, NT5C3A, ZNF518A, INPP4B, COG3, LILRB2, SLC9A6, SNX30, LIX1L, ASPN, MARF1, TMEM182

Column: pcbi.1010761.s009.xlsx-Epi_GEMs-V4094
Genes (41): RIC1, TBC1D5, TMEM120B, FASTKD5, GRAP, ISG20, LRFN1, CCNYL1, SLC9A6, RERE, TIMP3, ARHGEF26, MSI2, MAN2A1, TESC, ATP11B, STS, PRELP, PATJ, TMEM127, VPS50, RHCG, USP12, DYRK2, ZNF10, AKAP10, OMA1, CCNG2, PDK4, MIGA1, TSPYL2, ARMH1, DHFR2, RFESD, PPP1R3B, PCSK5, UBE2V1, DDX60, KIF3A, PSEN1, ENDOV

Column: pcbi.1010761.s009.xlsx-Epi_GEMs-V4095
Genes (40): HIC2, ZNF641, ZBTB26, CERK, RFX7, MT1M, SUCO, SGF29, HERC4, RSKR, DES, AP1M1, SLC25A24, PRSS8, C20orf204, HCAR2, CES4A, ARID2, THAP12, RAPGEF1, NGLY1, UIMC1, AGAP9, RNF43, PNPLA2, PSMA6, GALK2, RFX1, KANSL1L, RAB11FIP2, SNX18, ZC3H6, PRSS23, TTC22, RIPOR2, OLFML2B, CDHR3, ZNF274, SENP3, THRA

Column: pcbi.1010761.s009.xlsx-Epi_GEMs-V4096
Genes (42): ADIRF, CLDN1, NBR1, SRGAP2, KIZ, ARHGEF26, ARID1B, TENT5A, ADGRL2, GABPA, EFR3A, ANKRD35, PTPRE, BNC2, CMIP, MR1, CCNT2, NATD1, ZSCAN26, TMC5, ADAM17, GADD45B, RPP21, RNF38, S100A9, NOTCH1, ZNF333, SMCR8, ZFP82, CHD8, CNNM2, PID1, ZNF284, CENPL, JARID2, PRSS27, SLA2, EGLN1, ZNF780B, G2E3, CARD11, ORMDL3

Column: pcbi.1010761.s009.xlsx-Epi_GEMs-V4097
Genes (46): HEATR5B, NBPF15, PRDM1, JAZF1, CNTNAP3B, FEM1B, LRIG1, LRG1, THBS1, GALT, TMEM176B, SLC24A4, CCND2, SGSM1, RBM15, SMAGP, ARHGAP26, C5orf63, SNX27, LGALS8, KIAA2013, SERPINB2, WDR11, LRP3, REXO1, ZNF624, CATSPERG, CD74, DGKH, DNAJC5, ARHGEF3, ZNF384, KRT18, SRGAP3, ELL, GMFB, FAM13B, PURB, ARHGAP27, INPP4A, TFF3, TRPM7, PARD6B, PCGF3, TRUB1, JAK2

Column: pcbi.1010761.s009.xlsx-Epi_GEMs-V4098
Genes (43): MYLIP, DAGLB, ZNF799, STEAP2, DUSP14, RUBCNL, KIDINS220, MBD2, COL19A1, ZNF512, KRT1, ANKRA2, TNFRSF21, HIGD1B, BNIP3L, ABCD1, CKAP4, RUNX3, PPM1K, SESN3, ATG7, LARP4B, LIPE, SNAI2, GALT, SKIC3, MYL2, MS4A4A, HSD17B7, PABIR3, SEMA3B, USP9X, CEP135, TMEM63A, CDK10, ZNF880, CASP2, PPM1N, FEZ1, CRIP2, B3GAT2, MCTP2, DENND6A

Column: pcbi.1010761.s009.xlsx-Epi_GEMs-V4099
Genes (40): SP4, NAA30, COQ7, LEMD3, ZNRF2, ARL14EP, KIF19, SAT1, UBA1, SPATA6, NECAP1, TNC, BDP1, PLAT, RAB20, PCNX4, SH2D2A, SCAF4, SLC8A1, SPRR2A, STIM2, BEX2, JAM2, DENND3, SCGB3A1, MAP1LC3B2, TBC1D19, SOWAHD, PDLIM3, SH2B3, NEK4, ID4, EVI5, C1orf174, MXI1, RPS6KA5, KLHL3, HSD11B1, KCNN4, ZNF324

Column: pcbi.1010761.s009.xlsx-Epi_GEMs-V4100
Genes (40): ZNF281, MMRN2, HSPH1, ZNG1E, GPALPP1, ASB8, LAPTM4A, DENND6A, ZCCHC10, ULK3, ABHD14A, SETDB1, TFRC, TXNRD1, ENO2, EID3, TENT4B, BEX2, ATG14, COLGALT2, AMT, SMAD4, ARHGAP12, BCL2, SARM1, USP20, ETV2, SPHK1, FIZ1, LYPD3, ZXDA, ZFX, MAOB, OSTM1, ATXN7L2, LDLR, OPRM1, HDAC4, ZNF571, PITPNM2

Column: pcbi.1010761.s009.xlsx-Epi_GEMs-V4101
Genes (39): ZC3H6, ZNF467, ST3GAL5, GDPGP1, LPAR2, TRMT6, FGF7, CKS2, COL1A1, MYL2, SIPA1L1, GK, CD40, CEBPA, KPNA5, OSBPL10, SUCO, GAPDH, APBB3, C2orf69, SLC16A7, AK9, ZNF33A, IVL, QTGAL, EXOSC6, FAM167B, ZNF665, NMB, MAP7D3, MON2, PWWP2A, NBPF3, ATP9B, ICA1L, CHMP7, PRKCA, ZNF296, VPS13B

Column: pcbi.1010761.s009.xlsx-Epi_GEMs-V4102
Genes (45): SERPINI1, OBI1, TCAF2, PPP6R2, AMPD3, PDK4, SEC24D, C1S, FFAR2, TTC38, MCM7, ASXL2, CMTM4, KLHL9, PARD6B, CCDC146, BANK1, TDRD3, CEP290, CYSLTR1, GPR160, RPS6KA5, FBXL3, THBD, PCDH9, TSPAN5, GZMA, ARHGEF15, AP1G1, EMCN, ATF7IP2, DNMT3A, MCTP2, PHKA2, ANKFY1, HEXD, SLC37A3, EAF2, TMEM181, ZNF784, GARIN2, AFAP1L2, ZNF770, CHFR, SETD1B

Column: pcbi.1010761.s009.xlsx-Epi_GEMs-V4103
Genes (41): NMT2, KLHL18, MAL, ZNF8, MTM1, CCDC28A, ZBTB24, FBXO28, HSDL1, PLEKHA2, OSGEPL1, MEF2C, NXF1, SPINK2, EEIG2, SLC25A35, MXD1, FLT1, GSE1, PHLPP2, AKAP17A, SERPINB8, MMP9, UNK, TOGARAM1, GJB6, AMPD2, ZNF451, STARD9, USP28, TCTN3, PMP22, PRKCH, SEC24D, CHM, KCNMB3, HIP1R, STAT2, RAB8B, ARSG, CKM

Column: pcbi.1010761.s009.xlsx-Epi_GEMs-V4104
Genes (44): TANGO2, TASOR, MICAL1, CC2D1A, MIIP, RFX5, ZNF282, F8A3, DUSP18, ZNF383, HDAC4, IL3RA, SLC25A36, HUWE1, ZGLP1, RELCH, RBM34, ZBTB25, PI3, KLF2, IRAG2, SLC37A3, IKZF4, RNF14, NLRX1, EPCIP, OGG1, SMIM43, CCNB1, IL17RA, PNPT1, KAT6A, ZMYM5, MARF1, PLEKHA2, NCOA4, ZNF48, TRAPPC8, PITPNC1, PIGA, MED14, LRFN1, LAMP5, SLC9A8

Column: pcbi.1010761.s009.xlsx-Epi_GEMs-V4105
Genes (45): NINL, BCAT1, FAM110D, SIN3B, USP32, ZDHHC18, POGLUT1, NOL10, IL2RB, RGS13, CYP2R1, ASNS, CCDC71L, PASK, RASSF6, APAF1, RALGPS2, CKAP2, IL9R, ARNT, INPPL1, DKK3, ZBTB16, GARIN2, RNF135, ADPRM, SLC25A37, PIK3R1, ANKFY1, GADD45G, SCX, HCFC2, LRRC28, RALGDS, NVL, NOL9, ZBTB4, SAMD10, POM121C, SPINK2, ZNF546, RPUSD2, STAM, UBLCP1, OVOL1

Column: pcbi.1010761.s009.xlsx-Epi_GEMs-V4106
Genes (40): ZNF33A, HBEGF, CXCL12, NCK2, NCKAP5L, DENND5A, ALDH5A1, EPHB6, B3GNT5, LRRC69, TBKBP1, RELL2, AKT2, SLC2A14, APOOL, TUBB6, HAL, SIRPG, PDIK1L, SZT2, ANKRD36B, PLCE1, ZNF778, UPF3B, CXXC1, ARMC5, PLBD1, TMEM144, RMDN2, PRDX1, ZBTB41, SMAD4, BBIP1, MPHOSPH9, KIF1B, CCDC50, ZNF225, XYLT1, PAQR8, DGCR6

Column: pcbi.1010761.s009.xlsx-Epi_GEMs-V4107
Genes (46): SLAMF9, MUC4, ZBTB37, RREB1, CHRNB1, ZCCHC3, PDLIM5, WBP1, USP35, IRAK2, PCNA, TRAPPC14, INKA2, CALML5, CENPT, SYNE1, TUBD1, LAPTM4A, PI4KA, RARRES1, HES1, MICAL2, TSLIG2, TRAPPC10, P2RY10, ABCC1, NOMO1, ENTPD1, ZFP90, FBLN5, PRELP, TUT1, TEPSIN, BAMBI, SNED1, ZNF8, BBIP1, CTBP1, CLDN5, ZNF276, NPIPB4, CDYL2, CCNA2, CEP126, USP36, SEC24B

Column: pcbi.1010761.s009.xlsx-Epi_GEMs-V4108
Genes (45): ZSCAN9, ARB2A, SMAD5, ISLR, GRIPAP1, KCTD13, WDR59, TSPAN1, SGSM3, TDRD3, POU3F1, MT2A, DTX3, BEX3, TACSTD2, DUSP18, SULF1, HPS4, AGFG2, UGDH, WDR48, R3HDM1, TGFBI, MCM5, PPM1M, DLG1, ZYG11B, GSK3B, MZF1, SRGN, PTBP2, SPRR2G, ZNF335, NLRP12, ZNF652, TMEM245, HSD11B1, KLHL2, TRIM58, ATG16L2, COA6, NPW, P4HA2, ARHGEF3, WDR44

Column: pcbi.1010761.s009.xlsx-Epi_GEMs-V4109
Genes (47): CACUL1, LY6D, KIF20B, CTSZ, LTO1, TRIM58, ATP2B4, HBB, ZNF687, EHBP1L1, EID3, RAB20, NUP107, CAPRIN2, MON1B, ZNF419, TMCC1, DCAF15, APOOL, FIBIN, PHLPP2, EPHA4, FLOT2, XCL1, RASA4, PGD, MYL5, FPR2, ING5, APCDD1, PDGFRB, PIAS2, RRN3, LPAR5, H4C8, PDZD8, PRKAR2A, ZC3H18, SMNDC1, KLHDC4, ATP13A2, PRRX1, ADCK1, TRPV2, CTSO, H4C5, NPAT

Column: pcbi.1010761.s009.xlsx-Epi_GEMs-V4110
Genes (46): MICAL1, APOBEC3A, ATP5MGL, ABCG1, SFXN5, TMEM182, TYMS, ACSS2, MAST3, EPAS1, PIK3CA, SENP1, MSMP, ZNF317, SIK3, ZFYVE28, GJB2, ERO1A, MLH3, RAB3GAP2, HOOK3, PAFAH2, ANKRD35, PARP10, ARSA, PPFIBP1, SCAPER, PMAIP1, CD40LG, BBC3, ZNF605, NID1, RHPN1, PMS1, APOL2, ALG12, RNF24, ALS2, DDX3Y, TRMO, PDE6B, CREM, FBXO21, OPA1, TCOF1, TNFRSF8

Column: pcbi.1010761.s009.xlsx-Epi_GEMs-V4111
Genes (42): CDH23, TNNT3, SNAI3, MTF1, AGK, ADCY7, NOTCH1, IL10, ABCA7, TSPAN5, RHOBTB3, OSM, ARHGEF11, TRAF1, AARSD1, SHLD2, ZNF761, FSAF1, PTCH1, PTPRJ, ARHGAP26, TRPV2, PIK3AP1, MDC1, KCNK5, IKZF5, LCOR, PDZD8, LPCAT1, GOLGB1, ZNF654, SNX20, NGDN, PDGFRB, PHKB, RNF141, CPNE7, RASGEF1B, KMT2B, CARS2, NACC2, MYC

Column: pcbi.1010761.s009.xlsx-Epi_GEMs-V4112
Genes (41): ZFR, GOLGA7B, CRY1, MMP23B, PLAT, RNF24, TNFSF13B, QTMAN, MPP1, INPPL1, ANXA1, PLAAT2, CNOT4, SH2D2A, NAP1L2, ZNF181, TF, PHC3, OTUD7B, RPS3, SERTAD2, APBB3, LPCAT1, ZNF585B, SWSAP1, ENGASE, NAA40, NINL, ZNF844, RP2, FBXL5, FGFBP3, CENPC, IRS2, HCAR3, CNOT10, AKAP8L, DCUN1D1, PTMA, TAS2R4, TCAF2

Column: pcbi.1010761.s009.xlsx-Epi_GEMs-V4113
Genes (42): UVRAG, MIEF1, PRR7, TOP3A, TMEM158, DOP1B, CLASP1, ATR, ZNF117, PLCL2, AGPAT3, USP47, L3MBTL3, DMKN, METTL4, MOAP1, ZMYM3, FCMR, CCND2, IL18R1, CD96, EXOC6, F8, FAM43A, LMO7, ZC3H6, VNN1, GSK3B, ASCL2, CLASRP, ACACB, NRGN, CAVIN1, ZNF26, TTC21B, CSF2RB, MT1X, CTC1, CWF19L2, GPX1, FEZ1, DPYD

Column: pcbi.1010761.s009.xlsx-Epi_GEMs-V4114
Genes (44): SLPI, GSDMB, TFE3, APOL3, AGFG1, KLF9, KLRB1, CD300A, IRAK2, ENGASE, TRIM33, EHMT2, CEMIP2, RRAGD, RPS6KA5, BTN2A1, CBR4, GPATCH1, RINL, GPR55, CD248, KCTD2, COP1, ZNF395, BRF1, KANK3, GOLGA8A, FAM217B, VMAC, SENP6, MPV17L, SLC16A7, THAP2, WDFY1, CMTM8, PCDH1, NCOA6, SEMA4A, MDM2, ETFDH, SOCS3, FGD4, VWF, ANKRD42

Column: pcbi.1010761.s009.xlsx-Epi_GEMs-V4115
Genes (42): KIZ, TOM1, SPRTN, TUBGCP4, IGFL2, H1-2, PLK2, SLC8A1, TRIM11, ARHGAP25, ZNF394, TGM1, LDB2, CLOCK, ZNG1E, MYL11, TRAF5, AP5B1, TSPYL2, FCHSD1, ESCO1, N4BP3, CNNM3, MYEF2, AASDH, HS3ST1, RAD51D, ITPRID2, WDR5B, ZNF548, THBS4, TTC39B, AKAP7, CCN1, SOWAHD, NBEAL2, ITPR2, STK24, OCLN, LYRM1, DGKQ, PABIR2

Column: pcbi.1010761.s009.xlsx-Epi_GEMs-V4116
Genes (43): LATS1, STAM2, LIMS2, SLC35E2B, TENT5C, CCDC30, PLA2G6, PDPR, PGGHG, ASF1A, MLYCD, ZNF518A, ZFX, GPR146, JCHAIN, STAMBPL1, LIPT1, ANKRD27, RNF144B, GRK3, PILRA, PRELP, ALOX5, RAB27A, ZNF669, ADH7, VPS26B, FAM117A, AGR3, ZHX3, PCNA, FBXO28, MED16, DUSP1, UAP1, C19orf33, CRTC3, TSPYL4, CLCA2, MED13L, ARHGAP25, PIK3CB, SERINC2

Column: pcbi.1010761.s009.xlsx-Epi_GEMs-V4117
Genes (40): PCIF1, SETDB1, ADAT1, NR1D2, TMOD2, ENTPD4, APOL2, HSPA6, MSH3, PMEPA1, LMBR1L, IGF2, MYBL2, THAP7, HHAT, SLC4A8, ELMO2, SLC26A11, NAA16, PPP1R9B, CAVIN1, SPINT1, NTS, FGFBP1, ZBTB41, PIK3CD, BLTP3B, GHRL, NPRL2, ZNF224, NIBAN1, POGK, CCL3, TMEM176A, TRIM58, TMEM107, PRH1, BCL9L, ZNF217, TSHZ2

Column: pcbi.1010761.s009.xlsx-Epi_GEMs-V4118
Genes (47): PLEKHM1, CHIC1, AHNAK2, KLHDC1, MTMR3, EP400, KRT1, CCDC80, SLC7A6, ASB7, PTP4A3, COP1, INPPL1, TRPM2, RGS4, CCL28, SLC39A10, REM2, KRT6C, PROB1, TDP1, PSEN1, ARHGEF15, DENND10, PHF8, RND1, TMEM63A, TMEM116, PLXND1, SP4, PLCE1, RUFY2, TANGO6, ZBTB2, SIRT1, TOM1, GTF2IRD2B, H1-3, ANKMY1, MRPL38, TMEM176A, CPEB2, PTGDS, RFX2, PDGFB, ERO1A, NID1

Column: pcbi.1010761.s009.xlsx-Epi_GEMs-V4119
Genes (42): IL6ST, KLK5, RNF43, SUGCT, THBS4, ZNF582, JDP2, TM4SF18, PHLDA1, STARD9, KDM2A, GDAP2, LMCD1, ZNF747, ZBTB49, CSF2, RHOJ, TTC7A, BBIP1, NR4A3, TUBGCP2, PAK1, CNOT6, PTPN12, TASOR2, XCL1, DZIP3, NIBAN1, CNN3, ZNF518A, SMURF2, YY1AP1, ZSCAN18, GPRC5A, SEMA3B, ZNF441, HELZ2, ANXA3, AMN1, MON1B, CXADR, HERC1

Column: pcbi.1010761.s009.xlsx-Epi_GEMs-V4120
Genes (44): TMSB15B, KIAA0319L, HYAL2, MPP1, MAGIX, MSL2, IGFBP5, UBR5, RFXAP, LRRC75A, XPC, KRT80, KIAA0513, LILRB4, ZNF787, SLC9B1, ZNF107, AGK, REM2, NAP1L5, STARD4, HBA2, STAG1, CYB561D1, ANKRD52, TBC1D31, ARL5B, SLC25A40, MED14, CAPS, PARP16, SH3BP2, MSMB, HELZ2, PRKAR2A, PXK, MDC1, ARPIN, RCAN1, PPP1R21, NOTCH4, CHI3L1, TMEM182, IPMK

Column: pcbi.1010761.s009.xlsx-Epi_GEMs-V4121
Genes (44): ZNF302, RADX, B3GAT2, ATP6V1B2, TPP2, RAD1, SERPINB4, TRIM41, ARHGAP27, APOBEC3A, VPREB3, TCN2, ZNF331, ZNF554, CYTH3, HNRNPLL, ADARB1, SCN3B, GZMB, GPAT4, MAD2L1, SESN3, CACNB1, SCAPER, SERPINE2, SCML4, USP53, R3HDM2, EPG5, ZNF790, ENC1, ICOSLG, NUDT19, RABGEF1, CEBPD, ZFYVE16, LAMB1, CXXC5, COQ7, SLC35A3, HSD17B7, DUOX2, RNF138, CUL4A

Column: pcbi.1010761.s009.xlsx-Epi_GEMs-V4122
Genes (40): XPO7, ZNF786, TPRG1, GNAO1, FUOM, MCM9, AXL, IVNS1ABP, ZNF740, TRIM14, MFHAS1, DGKH, SMPD3, SLC30A4, KDM2A, SPSB2, C5orf22, PLCXD1, SFT2D2, THBD, C5AR1, CCDC71L, TEP1, KRT16, SLC8A1, FASLG, MAST3, KDM2B, FBXW8, TTLL3, SLC16A7, THAP5, PRKX, GRHL1, AP5Z1, LPCAT4, ATP13A2, DOP1B, PANK2, PPP1R3D

Column: pcbi.1010761.s009.xlsx-Epi_GEMs-V4123
Genes (43): FBXO44, NFE2L3, CCDC186, DENND3, ZNF227, RFLNB, MICA, DNHD1, KAT8, ZNF77, ADAMTS10, SYNPO2, PLEKHH2, TEP1, ZNF382, IQCB1, RP9, TRAK2, NOL4L, ELK4, GMIP, CLEC11A, MMRN1, ZBTB4, FIG4, B3GALT4, FLCN, RPAP2, ZNF684, VCPIP1, RABGEF1, INHBA, ARHGEF9, ZNF267, INAFM2, ZSCAN5A, MADD, KIAA1958, TTN, BEST1, SLC25A42, CCDC57, FMOD

Column: pcbi.1010761.s009.xlsx-Epi_GEMs-V4124
Genes (41): EFEMP1, PPP1R10, BAG3, JHY, COX18, NR2F2, PHACTR1, SAMD8, TK1, COL9A3, RHOU, SMC1A, MLYCD, GAB2, ZBTB40, S100B, ARHGAP35, TMEM131, BCAT1, EAF2, FAM217B, BACH2, SLC43A2, GLE1, DGCR6, LPCAT2, SORL1, SDE2, CLK2, DGKQ, PAK1, SH3TC1, MED29, FBXL5, DCAF16, ELMO1, CA11, RPAP1, IGHMBP2, YPEL4, SH2B1

Column: pcbi.1010761.s009.xlsx-Epi_GEMs-V4125
Genes (44): TNPO3, MLC1, LAMC2, AMPD2, ECM1, ZNF225, CCNL2, FKRP, COG2, LTBP4, SAMTOR, GJB2, ARHGAP1, APOBEC3F, TF, RASGEF1B, PPP4R3B, PRMT9, POU2F1, PDGFRA, TNFAIP3, ZNF586, DDX3Y, GABRP, SLC25A20, ASRGL1, ATP2B1, CCDC9, ZNF287, WDSUB1, ADGRG3, NFYA, CCAR2, FHL1, GLE1, ULK4, LRRC8C, ZNF383, ZNF514, KCNK5, VPS33B, ACAA2, HIVEP2, CDS2

Column: pcbi.1010761.s009.xlsx-Epi_GEMs-V4126
Genes (42): MYADM, ORAI2, ULK1, CDADC1, USP6, YPEL1, ATXN7, ZNF567, FBXO33, MYSM1, NAF1, CST1, PHF7, TRIB3, NAPEPLD, AFTPH, HOXB4, IFIT5, THAP5, GZMA, SCX, GNPAT, PATL2, PIK3CB, SNX13, TBC1D14, CCNG2, CEBPB, EIF5AL1, WDR6, FBXO46, PIM2, MARF1, HS3ST3B1, PPP2R5E, VPS18, MAP2K7, SGK3, STXBP4, ABHD13, CDK17, DMXL1

Column: pcbi.1010761.s009.xlsx-Epi_GEMs-V4127
Genes (45): SYNC, TRIM25, POGK, MFSD11, PHC3, ZNF550, C12orf42, MMS22L, FHOD1, RINL, SCAMP4, TTYH3, RBM15, TP53INP2, PTTG1, RASSF4, ARHGAP18, CCL4, ZNF778, LTC4S, STARD3, BST1, TNFRSF4, C1R, FBXO3, COL5A1, CCL21, ZDHHC20, FOLR3, FGF7, KCNK5, ARHGAP12, CHN1, NXPH4, APOBEC3G, CEACAM1, HTT, PARP4, PSMA6, ASGR1, MEST, STXBP3, HSPG2, BCDIN3D, ZDHHC1

Column: pcbi.1010761.s009.xlsx-Epi_GEMs-V4128
Genes (44): NTHL1, ACOX1, ARHGAP11B, EGR3, RPP21, BTBD7, CBLB, MAFF, LPAR5, USP19, TLK1, SAMD9L, MTO1, EFR3A, SLX1A, IL7R, ZNF75D, MDK, KIF13B, CD14, CCDC30, DPYSL2, GTF3C1, COXFA4L2, FASTKD5, CMTM8, OCLN, SLCO2A1, ADRB2, UBA1, UBE2V1, PEAR1, SLCO4A1, ETV3, MTG1, TLR1, PRKAG2, RALGAPA2, ZCWPW1, TNFRSF10D, STXBP4, INPP5K, XYLT1, HBA2

Column: pcbi.1010761.s009.xlsx-Epi_GEMs-V4129
Genes (43): INTS4, CMTM8, PDK1, CTBP2, SELE, MED26, TGM1, MMAA, CDK10, POC5, VPS13B, ZDHHC21, REC8, HCFC1, SFXN5, PRKCH, AIF1, ATP11B, RIC8B, CASP2, SPINK5, IER5, PLBD1, SLC2A6, CLSTN3, MRTFB, VAV3, GPX3, BICRAL, NEK4, CLEC16A, SLC6A6, PRPS1, VPS41, PDPR, CIPC, MS4A7, EMILIN2, ZNF320, NT5C2, IL4I1, SPRR1B, SMYD4

Column: pcbi.1010761.s009.xlsx-Epi_GEMs-V4130
Genes (45): MFSD8, TEPSIN, COL6A2, SLCO2B1, SLC31A2, ACP3, TNS2, SMIM22, PTGER4, FBXO3, RASGRP3, ARMCX5, TAF1C, SLC9A6, GMIP, S1PR2, RNF4, MALL, SMOC2, STK36, TMEM40, TLK1, MAP7D3, IL6, ALOX5AP, NOTCH4, EHMT2, LCN2, KRT18, ETNK1, BEX2, NADSYN1, PATL1, ITCH, KIFC2, SDS, SNTB1, BOLA2B, FIG4, SULT1C4, WDR5B, SETD5, ZBTB18, SAXO6, CAPN3

Column: pcbi.1010761.s009.xlsx-Epi_GEMs-V4131
Genes (41): IGFBP4, ZNF747, KIF21B, ZNF345, SERPINB8, EIF2AK3, SHC1, PKIB, DDX60, GALNT6, TF, KDM3A, BRPF3, STX11, TRIM39, ARHGAP29, NRG1, ST6GALNAC3, STAG3, COL11A1, ZFHX3, ZNF626, THAP12, RPAP1, ACSM3, KRIT1, ARSA, PCNX1, RFX3, SPI1, JCHAIN, RBM12, HFE, TNFRSF4, PPM1N, TIGD1, MAN1A1, PDE4DIP, PAFAH2, RNFT1, PHKA2

Column: pcbi.1010761.s009.xlsx-Epi_GEMs-V4132
Genes (42): MMP1, EXOC4, ERN1, MYD88, SMCHD1, PPP2R2B, IL6ST, RNF38, GCC1, LY75, SPARC, MCM9, DGKA, BTG2, SPTSSB, GAB3, PLAC9, BTN3A3, BCLAF3, ZNF136, ARSD, SERPINF1, ZNF766, IGFLR1, CNEP1R1, TFDP2, KAT6B, JOSD1, TM6SF1, PIBF1, NCAM1, SORBS2, GPAT3, ZNF75A, ZNF383, SLC24A1, SERPING1, APOL1, BCL2, SLC16A7, RBM10, CHML

Column: pcbi.1010761.s009.xlsx-Epi_GEMs-V4133
Genes (44): CUL4B, METTL3, CAMK2G, CEP126, EML2, NOMO3, PPWD1, SLC46A3, TTYH3, ATF3, CCDC170, MAFB, NAGA, ZNF582, SYT5, OAF, P2RY11, SLC8A1, RAB33B, SP4, CLK4, LRIF1, BAG5, CAMKK2, CCDC191, PYROXD1, CLK2, ZNF248, LRRC37B, RELT, RBM45, MTA2, FAP, MTF1, GALC, ZNF841, SORT1, ELN, WASHC2C, CES2, STAT2, COG3, FPR3, ZNF875

Column: pcbi.1010761.s009.xlsx-Epi_GEMs-V4134
Genes (41): BDP1, SERAC1, SSH1, PROSER1, H3C10, DHRS9, ASCC3, THRA, NPC2, TIGD7, ARSB, APC, CENATAC, LGALS3BP, IFI6, MCTP1, TMPRSS11A, JAK3, KIN, TTC12, APOL2, ATP6V0A1, ARL17B, SCAPER, SPOP, IKBKB, ARMC8, PPP1R3F, PRPF3, INO80B, TUBGCP6, RAPGEF2, RNFT1, CD101, PDE3B, TBP, FBXL5, TMEM209, NEIL2, CCDC28A, ABCA7

Column: pcbi.1010761.s009.xlsx-Epi_GEMs-V4135
Genes (39): WDR89, NEK7, GARRE1, FRMD4B, GABBR1, SLC25A44, AGMAT, MX2, USP33, SF3A2, NBPF11, EPHA1, PECR, ZNF778, KIF13B, SNX9, WDR44, TRIM35, QRICH1, DDX51, GOLGA8Q, SMIM1, KRT6C, FBXO21, SLC8A1, CTSO, RBM34, CD40, CHSY1, TFE3, ZNF480, RAD54L2, METTL17, RAPGEF2, RBM14, CLDND2, LGALS3, RAB3GAP2, CEP78

Column: pcbi.1010761.s009.xlsx-Epi_GEMs-V4136
Genes (46): XRRA1, ZNF845, MACIR, EPG5, IGFBP2, FBLN7, BBS2, PIAS3, HERC3, CSRP2, TAF1C, CLDN10, IER5, THAP1, RB1, CLMN, UCN, TAS2R4, USP20, QRICH1, H4C3, EDRF1, S1PR5, MAP3K12, ZNF550, CD70, SEL1L, ADM5, HOOK3, ZNF526, AXIN1, DNAJA4, PPP1R12B, CYP2R1, CLDN4, EPHB6, ZEB1, TEP1, EPHA1, PLCH2, KANSL1L, NINJ2, SETX, SAMTOR, ZNRF1, ANKRD28

Column: pcbi.1010761.s009.xlsx-Epi_GEMs-V4137
Genes (42): TRIM73, SPHK1, NFKBIA, YJEFN3, JAZF1, PTMA, CCDC159, ACADSB, ZNF568, CDK11A, ITGA6, ZNF814, PIKFYVE, STAU2, ZNF160, ADAM17, DEFB1, DDX10, DPP8, PCNX2, TGFBI, AP3S2, PLXNC1, FAM117B, PARP16, VMAC, TATDN2, ZFR, LYG2, IL6, IFT38, CMTR1, PITPNM1, SHLD2, RGS9, PILRA, ENC1, CFAP20, TPCN1, ZNF439, SMOX, SGSM2

Column: pcbi.1010761.s009.xlsx-Epi_GEMs-V4138
Genes (40): VPS53, MTG1, MSL2, TLK1, PIAS2, WBP1, ZFYVE16, TMEM244, PBX4, GSR, ZMYM6, C2CD2L, ARNT, NFATC2, F8A1, RBMXL1, P4HA2, HERC1, PLAU, SHROOM4, SPTBN1, HSH2D, IL6, ZDHHC6, RNASE1, GRIPAP1, TAF1, CHRNE, RBM10, TRIM33, EIF4E3, ZNF217, VPS8, STC2, COL10A1, SPMIP4, VAMP4, DNASE1, CNST, GCH1

Column: pcbi.1010761.s009.xlsx-Epi_GEMs-V4139
Genes (45): PER1, CNTRL, GSK3B, CDADC1, CLEC14A, ZNF274, ICE2, ANK3, ARMC7, ACVRL1, XIAP, LAT2, KCTD18, RALGAPA1, ADA, RNGTT, SEMA3A, FCRLB, MYOM2, RUNX3, PITPNM1, ZDHHC21, TRAK2, NPAT, CYSRT1, XPO4, CRY1, NEK5, TSPAN1, STXBP4, PARP6, TRIM59, ZNF316, TMEM88, ZBTB34, ZNF41, CTBP2, ACOT4, LAMB3, CDH11, SP2, YBX3, ALDH1A3, UBR4, EIF2AK3

Column: pcbi.1010761.s009.xlsx-Epi_GEMs-V4140
Genes (41): QRSL1, COG2, TTC7A, FMNL3, AGAP4, YPEL1, TNNC2, CISH, TMEM131L, PSPC1, ABCD4, NEK8, CTSC, RPP21, ZNF350, CTBS, NAB1, PXYLP1, STRIP1, RAB30, SEPSECS, MAGEE1, ZKSCAN8, MRTFB, CPLX1, CAPN3, AGTPBP1, ZFAT, CSF2RB, DMXL1, TTC31, LINS1, ZNF84, MT1X, MT1M, AGFG2, TUBB6, LRRC8D, MYLIP, PAFAH2, RNF130

Column: pcbi.1010761.s009.xlsx-Epi_GEMs-V4141
Genes (43): SCN1B, UNKL, CCDC50, FGD2, ZNF641, ADAM15, MTMR6, LYL1, MR1, ENO2, ARHGAP29, CXCL9, THAP6, MXI1, APOD, POMT1, MMP19, AMDHD2, EPAS1, GDPGP1, FBXO31, ATXN3, GARRE1, FAP, TREM1, TBC1D25, CCNL2, SLC7A5, COG5, SLC6A16, PTGR3, ZNF276, COX18, MBNL3, RNASE1, FOXN2, STXBP2, MEI1, AREL1, PLAUR, FOXO3, TIGD7, CENPB

Column: pcbi.1010761.s009.xlsx-Epi_GEMs-V4142
Genes (45): LRRC15, SLX1A, IFITM3, CUL3, SETD1B, FN1, TFEC, UTF1, POLD4, STYX, TEP1, DIABLO, TOP3B, PHKA2, GCHFR, ADCK1, ADH7, TRIM13, PLTP, BRICD5, ZSWIM4, ANKRD36, TXNIP, RAD17, NPIPA1, DIDO1, LACTB, FCSK, YJEFN3, TTL, RDH13, PXK, ZKSCAN2, DGKD, SLC25A26, VAMP4, GSK3B, CIITA, SEL1L3, ITPRIP, PCGF3, SPATA6, TSHZ1, ERMAP, ATXN7L3B

Column: pcbi.1010761.s009.xlsx-Epi_GEMs-V4143
Genes (44): POLG, COL12A1, PIK3C2B, TUBE1, MYH11, ATP1B1, SYNPO, WFDC2, NLRP1, ZNF577, NEK7, R3HCC1L, PHACTR1, TMEM267, ADH7, LPIN2, KCNG1, PARD6A, PRR7, GPX1, MKI67, POLL, BRICD5, ZCCHC7, PGGT1B, NR2F2, LPGAT1, IGIP, MRE11, CCDC102B, OTULIN, CST7, SCO2, AGPAT3, ARID4A, APOBEC3D, RAPGEF2, UBE3D, FBLN2, BTN2A1, TRRAP, PATL2, CA13, VWF

Column: pcbi.1010761.s009.xlsx-Epi_GEMs-V4144
Genes (42): ZNF780A, CD302, SLC6A6, PDE6B, FBLN2, CORO7, RIMKLB, SHLD2, ARMC2, SS18L1, COQ10A, C2orf42, SEC24B, CTSL, ZFX, HERC4, APOA1, NACC2, ZNF318, GMCL1, DENND6B, ANO6, CLSTN3, KLHL36, LAMA3, UBE2W, NINL, NLRX1, FBXO3, PTPRN2, SEC24A, CCL8, ZBTB7B, TNFSF15, LFNG, DENND4B, NPHP3, SOBP, ARL8A, RAB5B, PCED1B, HOOK3

Column: pcbi.1010761.s009.xlsx-Epi_GEMs-V4145
Genes (46): TCHP, AMPD3, KCTD7, ZNF251, CMTR2, ENPP4, MYD88, MGA, PRMT2IP, PUM2, SMCO4, ABCA4, HEATR5B, THEMIS, PPP1R14A, NRL, DIS3, HMBOX1, PKN2, MLH3, LRP2BP, CLEC2D, RAB12, SCAMP1, ZNF862, MKNK1, GSR, HRH2, COL6A1, XKR8, ITPR1, MAP3K1, HSDL1, TAF8, CAPN10, COL5A2, NELL2, HES4, MYB, HSH2D, SLC25A53, PGBD4, NPHP3, RNF144B, RARA, RRAD

Column: pcbi.1010761.s009.xlsx-Epi_GEMs-V4146
Genes (42): PRPF3, SPIN4, MINDY2, TSPAN1, DCAKD, ZNF836, PACS1, IL3RA, MIGA2, TNFRSF13C, ITGB4, ALG13, HBEGF, OPN3, SLC25A24, ZNF561, B3GNT5, TSHZ1, KLF11, FBXW11, ITPR2, ACP5, MAP3K3, GPR82, ADNP, TMEM181, PRSS8, KANSL1L, ZNF2, MYL11, ZNF296, SEMA4F, KLHL12, ERP27, POU2AF1, ZMYM3, DGAT2, BMP2K, ZNF552, CAPRIN2, NPL, HSF4

Column: pcbi.1010761.s009.xlsx-Epi_GEMs-V4147
Genes (43): TAF1A, PRKCA, ZNF487, SGMS2, NEXN, PRH1, PDIK1L, RCN3, ANKZF1, VPS33B, UVRAG, CYB561D1, H2AC8, ZNF121, FKRP, NPIPB15, DNAJA4, UHRF2, ZNF808, HSPH1, SMAD4, TPRN, ZNF211, RHEX, DENND1B, TPCN2, FASTKD5, EMCN, KREMEN2, KIDINS220, PDP1, ID4, QSOX1, ARMC8, MAP1LC3B2, DDIT3, CHD7, OLFML3, ETV7, CREBZF, NUP58, PIK3C2B, ENDOV

Column: pcbi.1010761.s009.xlsx-Epi_GEMs-V4148
Genes (45): WFDC1, RAPGEF1, BLOC1S3, CCL5, PTPRB, ZNF107, TRIM8, PPP3CB, NEO1, CASD1, TGFBRAP1, ATF7IP2, ETFBKMT, DDX3Y, MAP3K11, ZNF816, TCF4, CDKN2C, EXOSC6, ARL8A, ACSL4, PLXNB2, DBF4, SYNM, QRICH1, MED26, FOS, OTUD7B, ST3GAL5, CKAP2, HES1, MIS18BP1, UTY, CREBZF, DMTF1, SETX, NFKB1, DAPL1, DNMT3A, PPP6R1, TENT5C, USF1, GNG11, OGT, ZNF276

Column: pcbi.1010761.s009.xlsx-Epi_GEMs-V4149
Genes (46): RBBP5, POLG, ACSM3, IGFLR1, METTL22, CIPC, EMSY, PARP16, CHFR, CAVIN1, SGTB, IDNK, CEP295, ATP5MGL, AP1M1, S100P, BIRC5, ALDH3B1, SPATA6, G0S2, ZSWIM6, SAP30, FBXW8, SLC27A3, ANKRD27, SLC39A10, C21orf91, NUP58, PACS1, TUBB, RAB33B, DPF2, ADAM19, ARHGEF2, VPS13B, FKRP, TMEM60, MYO1F, MCM9, EPCIP, FCGBP, SLC9A8, QTMAN, PITPNM2, ACER3, MMP11

Column: pcbi.1010761.s009.xlsx-Epi_GEMs-V4150
Genes (42): AP5Z1, CORO1C, TRAK2, ACKR3, ATG9A, UQCC5, TCAF2, MCOLN2, SLC60A2, WDR82, BNIP3L, BIRC5, NBPF11, ARHGAP26, IFI44, LPAR2, DOP1B, SMKR1, PYROXD1, FBXL3, UBOX5, TFPI, FOXP4, PDE7A, TMEM260, ZBTB7B, ZBED2, NFYA, SGSM1, PIGA, TNFRSF4, ADGRE1, SBNO2, CPQ, KBTBD8, CDK17, MGP, HEXD, GPX2, TBC1D24, R3HDM2, THAP6
